Paper: PMC11869866
Source: Rummagene, which extracts columns of genes from supplementary tables. Genes are given as human symbols even where the study used another organism, and not in the table's order.

Column: mmc4.xls-Sheet1-Table_S3_Target_sites_used_in_this_study
Genes (8): ANAPC15 B2M COMMD2 EMX1 GRIN2B HGH1 NCOR2 PPP1R12C
